Paper: PMC3467356
Source: Rummagene, which extracts columns of genes from supplementary tables. Genes are given as human symbols even where the study used another organism, and not in the table's order.

Column: v1.xml-Table_2-Unnamed_1
Genes (9): BCL2L11, AIF1, ZAP70, TAP2, PTPRO, NFATC1, VDR, HLA-DOB, PLXNC1

Column: v1.xml-Table_3-Unnamed_1
Genes (7): HLA-DMB, HLA-DOB, TAP2, BAG6, HLA-DRA, C2, AIF1
